Paper: PMC13812069 (part 6 of 8)
Source: Rummagene, which extracts columns of genes from supplementary tables. Genes are given as human symbols even where the study used another organism, and not in the table's order.

Column: 41467_2026_77781_MOESM7_ESM.xlsx-Human_Macaque_Cluster-Unnamed_2
Genes (158): CCDC136, HSF5, MRRF, ZNHIT1, UAP1, HDGFL2, ARL16, IL4I1, TTC8, EDEM3, FAM13B, DHX16, NUDT1, PLEKHB2, BLNK, ARMH1, TMC3, SNRPC, SAXO2, TCP11, HDGF, SUMF1, CFAP157, HNRNPF, SPATA2, IKZF4, NDUFAF7, IFT38, MRPL43, SELENOF, HNF4G, DRC3, MYO1H, CLHC1, PFN4, PSMC3, PKNOX1, NQO2, FAXDC2, PHF20L1, NPL, KLHDC9, ZDHHC5, SSR3, PNPLA6, LIAT1, NELFE, TTLL9, CCDC42, TMIGD3, BCKDHB, FOXJ1, SPRTN, SETD7, UFC1, CRB1, REEP3, ZDHHC12, PDCD2L, EIF4G3, MAP9, TRIM33, NAA30, IFT27, DERL1, AKAP12, NRXN1, LARP1B, PPP2R5C, VAMP4, OVOL1, TBCC, BMP2K, POLI, ZDHHC2, FDXR, CRELD2, IVD, SWT1, ATF7IP, ZFP64, BCAP29, TESC, SLC25A24, LAMTOR2, PSMC4, NDUFB4, TMEM250, NME5, KCTD10, TMEM232, DUS3L, EPHA10, PRCP, TRIM69, ASAP2, CHPT1, LRWD1, DBI, LYRM1, TMEM50B, NEK5, HMGCS1, HORMAD2, SNX7, RNF146, IFT81, UBB, PPHLN1, FBXO25, TRAPPC3, DNAJC10, WARS2, SNX3, ZMYND12, DNALI1, ABHD8, YBX2, SFT2D1, IQUB, ATP6V1B2, PPP1R10, SNX14, BTG4, NDUFS6, ZFAND4, TMPRSS12, CDC25C, AGPAT1, MKKS, PEX1, ABCA9, MMADHC, NNT, IL17RD, CCDC18, DDX25, SLC15A4, TG, CCNYL1, CHCHD6, RIN3, SLC25A28, LZTFL1, FSIP1, SOX6, NOL7, POLK, SLX4, GATM, ZKSCAN5, SLC25A38, LYPD4, VKORC1L1, SAYSD1, HSPA5, H2AJ, SZRD1

Column: 41467_2026_77781_MOESM7_ESM.xlsx-Human_Macaque_Cluster-Unnamed_3
Genes (276): RAD52, TMEM11, CLSPN, GRWD1, SENP5, EYA3, CCDC73, ATAD2, SENP6, HLTF, ZDHHC4, DKC1, POU2F2, NRXN2, EIF3M, EIF2B3, CENPH, SPTAN1, TBCD, CREBBP, PARP2, AADAT, ECHDC1, PDS5A, SMG9, RAC1, DNAJA2, SNRNP40, SS18L1, DHPS, PPM1F, TDRD3, RBBP7, MTIF2, WHAMM, CMPK1, TMEM143, IL6ST, SPECC1, UBTF, MGA, ANAPC5, TMEM106B, TCAIM, PPARD, NOP56, TOP3A, WDR11, DENND4B, TUBGCP3, SIKE1, UBE2G2, ABL1, ATG16L2, PCGF6, ANKS3, DCK, EIF3L, DDOST, BAG6, ERCC1, ANP32B, TRAF7, MDN1, MAIP1, BFAR, RUFY2, RHOT2, GTF3C3, TCF12, NOP14, NUP54, FAM234A, NINL, P4HA1, WDR36, TTC5, CEP250, ANAPC1, BTAF1, MCM2, HPSE2, SLC60A1, RPLP1, HIP1R, TEX11, MKI67, SLC35B2, F12, COG7, CTCF, UBR2, WDR75, DDX46, SLC5A6, PRR14, UBE2E2, PTK2B, TDRD9, TRIM26, PREB, FUBP1, SOD1, CCDC167, TAB1, FBLN1, MLLT6, SCAF4, RIF1, PPP6R2, SLC25A13, RAD23A, MED9, ELP1, UBA6, SPG21, AOX1, NIFK, CCNK, MYBBP1A, TBC1D17, MED13, APTX, CDC25A, SPC24, TALDO1, MAP7D2, DICER1, TMOD3, MAPDA, TIMM44, WDFY3, L3MBTL1, GPS1, INTS14, ZDHHC17, APBA1, MTCH1, GIGYF1, CHD3, ME2, SAFB, JADE3, MED16, WDR43, PINX1, RALGAPA1, TMEM68, IRAK1, CEP131, MTOR, ST3GAL5, AKAP8L, EVI5, ADGRL1, POLA1, CGAS, KAT6A, SNRPD3, PLXNA1, NVL, RBM10, XYLB, KLC2, CEPT1, TRIM32, CHID1, KCNQ1, CTCFL, SYNGAP1, RELCH, EXT2, KNTC1, NXPE3, ADIPOR2, AGO1, YIPF6, FCHO2, DCAF17, RANBP17, DCTN6, CENPV, ASAP1, TMEM161A, TUBGCP6, EP400, RPS6KA6, SMPD4, OXA1L, NRAS, DCP1A, ZMYND11, WDR17, RAD51B, PRP4K, NUP205, GFM2, IQSEC3, MEF2A, ATP13A1, FADS1, TTC3, TCP1, SLF2, NCLN, LMBR1, CAMSAP1, RASA3, KLHL8, INTS11, MAGOHB, LARP4, TAF1C, RNF24, MAPK14, LRRC40, PRRC1, NPM3, MAML1, TADA2A, ARHGAP35, EZH1, RBL1, TRMT1, RNF187, SNAPC4, CKAP5, NPC2, SPEN, HACD2, EZR, ANKRD10, DAGLB, STX12, ATP9B, WNK3, LUC7L3, SEPTIN2, UBE2I, ATXN2, KIF1A, ZUP1, POLE4, PTCD2, ARMH3, PLCD1, VEZT, ACTB, DIMT1, PPIB, ALG12, RHPN1, NIPSNAP2, LTBP4, NAT9, UBE2O, WDR46, ZCCHC17, ANAPC4, NAMPT, PDHA1, PPDPF, BPHL, AASDH, HSPA4, GGT7, SRSF9, BCAP31, HMG20A, RAB10, CSAD, PPP4C, TRAF3, PHIP, POLR3A, SAMD4B

Column: 41467_2026_77781_MOESM7_ESM.xlsx-Human_Macaque_Cluster-Unnamed_4
Genes (111): METTL14, FIG4, SNX13, PDIA5, GORASP2, LLGL1, CCDC28A, TCEA1, TESK1, ANKS1B, CREB3, FGF14, DUSP14, INPP5D, PRR5L, SNX32, NOTCH2, PIF1, QARS1, AGK, JCAD, MITD1, GIGYF2, CEP164, NOS3, RAI14, TUT7, PHF1, HEG1, MFSD6, FRMD3, PPP2R5E, EPHB2, CHD1, THNSL1, ANKRD11, TLN1, METAP1, KBTBD12, PLEKHA1, ZSCAN12, PKHD1, BRD9, CAST, SINHCAF, ABCA4, MTO1, SCP2, HSPB6, EIPR1, IGF1, ACTL6B, CYB561A3, ACAP1, MINDY2, MFAP3L, NAA38, RAD21, LAMA4, MYLK, PDE4C, NRG2, PRKDC, DIP2C, IDI1, PRKCH, PRMT9, RAD23B, NID2, CLPTM1, SYT16, MYPN, OSBPL10, FAM20A, ATP6V1C1, CRADD, MATN2, TTLL4, COQ6, RNF111, COL22A1, WDR20, TOM1, ZBTB25, PLA2G4E, TRMT10B, CEP68, SPAM1, GRIP2, LDAH, MTPN, HYOU1, KLHL11, RAB21, GNA12, TIPARP, ARHGEF7, ZFC3H1, TPCN2, ALKBH3, LMNTD2, ANKRD28, RAB33B, SF1, PTPN20, GRB10, LONP2, STK35, LPGAT1, TTLL1, TDP2

Column: 41467_2026_77781_MOESM7_ESM.xlsx-Human_Macaque_Cluster-Unnamed_5
Genes (163): ABAT, RASGEF1B, SPATA2L, DDHD1, NEXN, ZNRF4, CCER1, CCDC121, TSKS, CHP1, CDC40, FAM53C, PSD3, LONRF1, SH3GL3, CFAP57, BPIFA3, DIAPH1, FAM227A, GOLGA2, CMC1, EIF2AK1, ACSL5, PBX1, SUGCT, NECTIN2, HEBP1, SMCHD1, RFTN1, SPRED3, SLC38A6, SPACA6, PSMC5, SLIT3, KCNK2, FAM76A, IQCF5, ZFYVE1, GALNTL5, SNCAIP, CXXC5, GPCPD1, FOXN3, TMEM209, CELF3, CAMK4, MROH5, METTL6, NUP107, JAKMIP3, COL14A1, ALCAM, DOK6, BTBD16, SORBS3, LYN, ANKAR, CDC14B, PRKAG2, CBY1, RCN1, UTRN, PALLD, PLAT, WDR7, CIB1, KIF15, DTX2, FHL5, ATM, SORCS2, CTNNA2, DNAH6, LRBA, FAM76B, WDR41, AVEN, URB1, WBP2NL, TSPAN6, FAM220A, EXPH5, PDK1, NOL4, FBN1, PRDM11, MPP7, DENND1A, CTNNA3, LRRTM3, FAABTP, RPP38, HMCN2, SART3, RIIAD1, CDC14A, ARMC3, SV2C, IL12RB2, CUL1, FEM1B, ARRDC3, SNAP29, RALGAPA2, ALPK2, AP1G1, ARHGAP26, R3HDM1, SPRED1, IQCN, GFRA1, CARHSP1, PDCD11, PPP2R5A, SMCO2, UBR7, EPHB1, LUZP1, CFAP100, PPT1, LRRC56, TRAPPC13, GTF2E1, IGSF21, TGIF1, SLC25A26, GSKIP, KATNA1, OXSM, BIN3, LRRC8B, RGS22, CCDC85C, ATG2B, ANKRD61, FHIT, GTF2E2, ETV2, TBC1D21, NOL10, PHACTR2, SNX9, HMGN3, DDX60, EPHA5, IL20RB, CBLB, PCNX4, CYB5R4, SCFD2, AKIRIN1, TLE3, CLPB, RNF217, SUDS3, IZUMO2, SNAP23, EPHA6, NKIRAS2, OPLAH, CPD, FRMD5, GHR

Column: 41467_2026_77781_MOESM7_ESM.xlsx-Human_Macaque_Score-Conserved_gene_scores_across_2_species_human_monkey
Genes (1142): DUSP14, EIPR1, MAPK14, TPR, TUBGCP6, PPP6R2, PPARD, PRKCH, FYRD1, ELMO1, ARMH1, THNSL1, CNTNAP2, SNX17, SMG9, FOXJ1, IL12RB2, ADIPOR2, SPNS2, KATNA1, LRRC40, ERCC1, NAGPA, UBTF, WDR36, PHF20L1, NPM3, RTN4IP1, RFTN1, EMC2, LIMK1, EPHB1, FKBP4, RNF24, ASCC1, RNF217, AP1S1, TRIM9, ELK3, PROSER2, MYBBP1A, ATM, EVI5, GORASP2, NRCAM, GTF2E1, TDP2, DNAJC10, NFYB, TMOD1, WNK3, GOLPH3, ACTR1A, SLC35B2, CCDC90B, NDUFB4, P4HA2, ACSF2, ARHGAP10, ASAP2, TMEM60, CEP131, TCP11, TMOD3, WDR43, DDX46, ATP6V1B2, TCP11L1, JCAD, AKIRIN2, LMBR1, NEMP1, LAPTM4B, PHYKPL, LPGAT1, CD247, R3HDM1, NDRG4, ZUP1, CNTN5, IGF1, ANKS1B, SLC38A2, TAF1C, NDUFS6, SPACA6, KCNK13, SLIT3, TKTL1, PRR14, TMEM232, NDUFA6, UGGT2, ZNHIT1, DERL1, LZTFL1, SNAP23, SAFB, SELENOF, NUDT1, KLHDC9, FAM76A, TAF15, VGLL4, FAM53A, NEK9, COL4A1, PRMT9, PLCD1, KBTBD12, CYB561A3, SGCZ, PPP2R5E, PRDM11, ATP5ME, SZRD1, CTCFL, TTC23, DCK, KCTD20, TMEM106B, NOP14, IQCF5, MAPRE2, NT5DC1, SYNGR4, MTCH1, TRMT1, EBF3, DDX60, HNRNPF, RCN2, UBR2, CUL1, BMP2K, GLRA2, APP, KIF13A, WDR17, FRMD3, HIF1AN, XYLB, SOX6, CTCF, FRRS1, SAP30BP, ZFAND4, ATF7IP, FBN1, RASGEF1B, AKAP8L, RIIAD1, CDK5RAP3, HDGFL2, MEF2A, TMEM11, TDRD7, PPM1F, ARHGAP12, M6PR, THOP1, ATAD2, ARMC3, AMPH, FRMD6, IGSF3, DNM1, MLLT6, TBC1D21, RARS2, RAD21, TSPAN33, IDI1, MFAP3L, SOD1, NRXN2, ANXA11, XPO5, GTF3C3, AGAP1, RHPN1, ATG2B, SPATA2, ABAT, ANKRD10, OS9, TSKS, SLF2, DENND4B, YBX2, HIP1R, WDR7, IL4I1, ARHGAP35, ANAPC1, SORCS2, MED19, SCRN3, NOS3, CLTB, CARHSP1, FEM1B, ZFYVE1, TEX15, CHD3, MTIF2, AVEN, SUCLG1, DHPS, HSPA5, ANKRD17, RAB10, UAP1, FAM76B, MYLK4, TOM1, STK11IP, ATG16L2, GAA, RAB3C, RNF10, KDM1A, BICC1, QTMAN, FLVCR1, RAC1, CDC40, CMAS, PPP2R3A, FAM227A, IL34, CSAD, DNAJA2, NIPSNAP2, NKAIN2, CLCN4, EDEM3, EEPD1, SPG11, SLC38A10, GRIP2, ELMOD1, SLC5A6, ARMH3, PCMTD2, MAIP1, LANCL2, NFATC2, GFRA1, NME5, MKI67, INPP5D, LRRTM3, HPSE2, MARS1, AEBP2, ARHGEF26, PINX1, CMPK1, OSBPL6, NAT9, PTPN14, BPIFA3, CPD, ANAPC5, TET2, ATXN1, SART3, HIPK3, GIGYF2, TBC1D31, SCFD2, ARID1B, MED13, KAT2B, RPP38, PHF8, F12, PLEKHB2, SLC6A11, SPG21, MAGOHB, PLD3, ZDHHC5, EYA4, HLTF, HEBP1, TRAPPC3, ARL16, SLC15A4, CCDC121, SLC25A28, TTC8, KCNB1, LDAH, ORC2, DMD, PITPNB, SWT1, ATF6, WDR46, PRCP, PARD3, MROH5, MOB1A, ABL1, SVIL, TTF1, ATP6V1C1, MAPK7, NAP1L4, TDRD3, SRSF9, SEPTIN2, LAMA4, IQCN, POLI, SAYSD1, ATP9A, FMNL2, RPS6KA6, NEK5, KCNN2, RALGAPA2, EP400, PMPCB, CMC1, RAI14, TRMT10B, PRKAG2, POLR3A, SNRPC, NOTCH2, EPHB2, HACD1, TMC3, FAR1, METTL6, ARFGEF1, MYO1H, ME2, NQO2, ELP1, SINHCAF, RCN1, FSIP1, TRIM69, SLF1, DIMT1, SGMS1, DOCK10, SCYL3, RAP1A, RAPH1, SLC20A2, MTPN, ZMAT1, TMEM143, EXT2, NEXN, TMEM216, CAST, JAKMIP1, PAPPA2, RNF111, GALNTL5, EIF2AK1, ALDH1L2, WDR11, SLC25A24, PHF1, AP1G1, RABGEF1, CHCHD6, ACP2, DENND1A, PPP2R5A, ALKBH3, SORBS3, EHMT1, POLA1, UFSP2, ETV2, CPVL, NINL, COL26A1, PHIP, KCTD10, TTLL1, NRAS, DCTN6, MKKS, ZMYM4, IKZF4, MGST2, ST3GAL5, THSD7B, PDHX, LITAF, SMURF1, FAXDC2, CHD1, TTLL4, NFIB, SPEN, KLHL1, CRB1, SNX9, VDAC3, COPS3, FAM234A, PIH1D1, TRAPPC13, ADAM22, GOLGA2, PRR5L, ALCAM, PSD3, SSR3, TSLIG3A, INO80E, MED8, ATP1A1, EPHA5, XKR4, REEP2, DDX25, CLHC1, MMP24, CIB1, SIKE1, GAREM1, MAX, SCP2, GLS, PPDPF, HSF5, FGF14, ITGB3BP, PPP1R10, CAMSAP1, MED12L, MYPN, TMEM161A, DNAJC27, INSR, ZFP64, LIAT1, TADA2A, OSBPL3, MCM9, SNX13, TIMM44, PSMC3, DRC3, PLAT, EIF4G3, HSPB6, POU2F2, PSMD5, NPC2, ABCA4, ROR2, KLHL8, KLC4, PDK1, TBXAS1, MATN2, RUNX1T1, LRBA, URB1, FAM20A, TESK1, MIER2, CFAP157, JAKMIP3, GPS1, ABCA9, AGO1, LYRM1, MCM2, APBA1, PRRC1, SLC35F2, WDR20, SFT2D1, TMEM161B, SENP5, UBA6, LMAN2, HEATR5B, EXPH5, KNTC1, STX12, CNNM2, TCF7L2, TMEM209, DNALI1, STON2, LBR, TAB1, SUN2, IL6ST, SNRNP40, CRADD, NRG2, PPP1R12A, H2AJ, FASTKD1, SH2D6, EPHA6, CCDC14, SSBP2, TMIGD3, CDC25A, CECR2, PTP4A2, ATXN2, KDM4B, IFT38, PDS5A, TMEM50B, ACTG1, MYOCD, AOX1, CREB3, ELOA, PLEKHM2, IRAK1, MAP3K1, ANAPC4, UBXN2B, QARS1, PCSK7, PPIB, TRAPPC10, PSMC4, GPR158, PLEKHA5, DEDD, BRD9, OXA1L, TLN1, HMGN3, CRELD2, UNC13B, FIG4, CPSF1, SUGCT, CYB5R4, OVOL1, AGPAT1, TRAPPC11, CCDC42, DCAF17, PAXIP1, STX6, IQSEC3, RAB21, ECPAS, TUT4, BCKDHB, NEO1, CRMP1, HMGCS1, LYN, TOMM34, TRIM26, FAM171A1, NEGR1, MTO1, EIF2B3, TTLL9, SHMT1, SNX14, AADAT, MAP7D2, FHOD3, IGSF21, CHID1, ATG4C, GPCPD1, MDGA1, IFT81, NOL10, WDR75, SNAPC4, ZDHHC4, EIF3L, NAA38, RAPGEF2, PNPLA6, TTC3, ZNRF4, KIF1A, TPCN2, GALNT10, SPRED1, IL17RD, FAM220A, RIF1, NUP37, ASAP1, ANKRD11, ACSL5, SH3GL2, POMT2, FBXL17, DYNC1I1, PREB, GIGYF1, AGK, LYPD4, METTL14, SMCHD1, TTC5, MAP9, WDTC1, TUT7, PKNOX1, EPHA10, SPRTN, SLC25A32, ATP9B, MDN1, ANGPT2, AKAP12, NVL, GRB10, EXOC3, CDK14, DAGLB, CNTN1, FUBP1, COG7, ANKRD28, SPAM1, DNMT1, DUS3L, NOL7, KLC2, WARS2, MTUS1, UGP2, PHACTR2, FADS1, CEP164, PCNX4, SPRED3, NRXN1, COL14A1, CRNKL1, CBLB, KLHL11, MED23, ADAR, SLC38A12, CFAP57, SPTBN1, COL20A1, KCTD19, IQUB, BFAR, ARMH4, DDOST, RBM10, PTPRJ, NBEAL1, UBB, EZH1, GATM, MGA, ZMYM1, FOXN3, ATRNL1, SMPD4, SF1, MED9, RAB27A, CKAP5, SUDS3, LDB2, EMB, TGIF1, FSTL5, NHSL1, CCDC18, RAD52, CFAP100, MEF2C, TMEFF2, ALG12, SLX4, SCAF4, CYTH1, SS18L1, TCF12, PPP4C, TMCC3, FHL5, ZDHHC17, GAN, EZR, SYN2, MED16, LMNTD2, SYT17, NETO1, WDR73, BAIAP2, GRWD1, MINDY2, CSPP1, GHR, PDPN, TSPAN6, ATP1B1, DBI, CHP1, MMADHC, CGAS, DCAF15, MRRF, UBE2G2, NAA30, SOBP, MPP7, YIPF6, CDKL1, RBL1, TULP4, MFSD6, YTHDC2, PTPRM, SLC25A13, GFM2, HDLBP, CCNK, HACD2, INTS11, CTNNA2, KLF12, SNX7, IFT27, RAP1GAP2, SNRPD3, TEX14, LONRF1, FBXO16, NCSTN, PCGF6, BTG4, UPF3A, NCOA7, UTRN, ARSB, FCHO2, TRIM33, ARHGEF7, FBLN1, FBXL5, UBN1, UBE2O, TG, PRKDC, CENPH, TOP3A, SYNGAP1, YAP1, FBXO25, ANKS3, RIN3, BIN2, RAD23B, JADE3, FAM53C, NCLN, RNF187, ZMYND12, NDUFAF7, TBCC, DCTN5, PDCD2L, ADPGK, PPHLN1, PTK2B, SLC25A26, HOMER2, TMPRSS12, MAP2K6, TUBGCP3, CXXC5, TLE3, PWP1, ZBTB25, RNF146, FAM193A, EIF3M, MAML1, TYW5, TRIM37, ZMYND11, TDRD9, KCNQ1, TBCD, MRPL43, DPH6, SETD7, RAB33B, HORMAD2, PTPRS, DIAPH1, AASDH, ERLEC1, TUBGCP5, CLSPN, SLC60A1, P2RY14, NOP56, ANKRD61, SLC25A38, GREB1, PSMB4, MAPDA, VEGFC, MARK1, CRIM1, CAMK1D, ZSCAN12, HYOU1, TALDO1, RPAP3, PLA2G4E, DENND4C, TMEM201, NIFK, CTBP1, ANO4, SYT16, ADGRL1, CCDC28A, LUC7L3, DOK5, NDUFS2, TMEM250, EML4, ATP8B3, SULF2, CDC50A, BIN3, STK35, CDKAL1, HMG20A, SH3GL3, SGSM1, LONP2, SNCAIP, PDIA5, CLPTM1, ITGA11, PTCD2, GGT7, NUP54, CAP2, DOK6, ZDHHC2, DICER1, ZKSCAN5, HEG1, CAMK4, SPON1, CEP250, LRRTM4, UBE3A, TCP1, SAMD4B, MED4, AKIRIN1, OPLAH, NECTIN2, RFX4, PPT1, NNT, IZUMO2, TMUB2, SEPTIN11, ARRDC3, REEP3, TM2D1, ERBB4, P2RY12, PLEKHA1, ACADVL, DCP1A, UBR7, RAD23A, NEK7, CENPT, LARP4, POLE4, AGO2, IVD, LUZP1, LMX1B, CDC14B, SENP6, SORCS1, TRAF7, BLNK, ALDH1A2, PPP2R5C, DDHD1, CDH3, PALLD, LRRC56, TGFBR3, GABRA5, TBCCD1, TESC, LLGL1, SFMBT2, RUFY2, ACP6, OXSM, NAIF1, FHIT, CIZ1, WHAMM, PLXNA1, GSKIP, ACTL6B, ACAP1, RBBP7, RALGAPA1, ABHD8, SNX30, GNA13, NOL4, PDE4C, RCBTB2, METAP1, NXPE3, NKIRAS2, SV2C, CDH8, ADGRL2, ALPK2, PSMC5, KIF15, ELF2, BPHL, ARFGAP3, SLC38A6, ZDHHC12, MPDU1, CENPV, RAD51B, MTOR, BACH2, CBY1, IMPA1, PDSS1, ARHGAP26, PDCD11, MYBL1, FAM117B, CARMIL1, RBFOX1, TMEM68, SEMA6C, SPATA2L, PKHD1, DHX16, ADCK1, ECHDC1, SUMF1, IL20RB, CLPB, SNX32, RAB30, PIF1, CDC14A, FLII, ZCCHC17, SPECC1, TMED10, SPTAN1, PECAM1, L3MBTL1, LRWD1, SAAL1, TRIM32, DPYD, SLC39A12, NUP107, BAG6, CCDC73, VEZT, CREBBP, WBP2NL, CTNNA3, CGRRF1, APTX, SLC7A1, SNW1, MCCC1, NEDD4L, SAXO2, CEMIP, GTF2E2, TDG, RGMA, HECTD3, MITD1, NPL, CELF3, WDFY1, MYLK, ELOVL4, CDC25C, HSPA4, DGKA, CNTN3, CTR9, AFF3, LARP1B, CHPT1, INTS14, ACTB, LRRC8B, RANBP17, COL22A1, CEPT1, USP11, RHOT2, COL4A2, NUP205, RELCH, TMEM178B, SNAP29, UFC1, PCDH15, ANP32B, RSBN1L, EP300, TBC1D17, FDXR, WDR41, DTX2, PDZRN3, RASSF1, FAM13B, OSBPL10, VKORC1L1, LAMTOR2, PEX1, SRPK1, CACNA1E, TIPARP, KCNH1, PDHA1, FAABTP, NELFE, MSH4, GRTP1, BCAP29, TTC14, KHDC4, ZFC3H1, NELL2, PBX1, PDIA3, RPGRIP1L, PPP2R5D, TMEM135, PARP2, LNPEP, KCNK2, GNA12, DKC1, MMP16, TRIM27, TCAIM, MEGF9, ATP13A1, DNAH6, ANKAR, ARHGAP24, HECW2, PRP4K, FRMD5, PRKCQ, SNX3, HDGF, WDFY3, CCDC136, HMCN2, CCDC167, STK31, RPLP1, EYA3, HNF4G, POLK, GAS6, BTAF1, MYO10, CCDC85C, TEX11, DDAH1, NAMPT, LTBP4, PLK4, TCEA1, PTPN20, RGS22, CACNA2D3, SMCO2, DIP2C, SERINC5, XKR9, IRF2, CCNYL1, COQ6, PANK1, SLC30A4, TRAF3, BTBD16, KAT6A, RASA3, PFN4, ITSN1, P4HA1, CCER1, CEP68, SPC24, UBE2I, BCAP31, UBE2E2, VAMP4, NID2, AFF1, EFNA5

Column: 41467_2026_77781_MOESM7_ESM.xlsx-Human_Macaque_Mouse_Cluster-Identification_of_conserved_genes_in_distinct_Mfuzz_clusters_across_3_species_human_monkey_mouse
Genes (46): BAIAP2L1, PABPC4, NLN, RGS17, LDLRAD3, NIPA1, SGK3, KCTD1, ATG16L1, SUSD1, PREX1, FGD5, NEIL3, BCLAF3, MTUS2, OGT, PITPNC1, PLEKHH1, CAMK2D, ADCY9, PPARG, DCAF4, DTNA, ABCA1, MITF, FAM13A, ADAM23, ACTN2, SPTLC2, TMTC4, ATP2B1, FOXO3, CCDC88C, PTPRF, CAMK2G, ITGB5, SPTB, ZFX, SLC12A2, WDR59, RAB26, DOCK5, RBMX2, MRPS23, SPIN1, REPS2

Column: 41467_2026_77781_MOESM7_ESM.xlsx-Human_Macaque_Mouse_Cluster-Unnamed_1
Genes (121): WWOX, PIGN, CCAR1, MAEA, EPC1, SON, UBE3B, CARF, CHD8, RGS12, YARS1, PIWIL2, LMTK2, TNPO2, ARFGEF2, TMEM106C, CIC, EME1, PPIL2, TNPO3, POLQ, SBF2, AMMECR1L, WDR62, NF2, CEP63, MAP4K5, CEP72, LSG1, ATP6V0A1, SOS1, ENTHD1, COG4, ASPM, SEC22A, TRRAP, RAB11FIP2, SFMBT1, APIP, DNM2, XRN1, PAIP1, YTHDF3, MAN1A2, CRBN, SETD2, G3BP1, MTX2, DGAT1, IDE, GOLGA1, DNAJC2, CUL4A, ANKRD13C, IRF3, PJA2, CBX1, USP40, DDX1, BCL2L12, RASA1, TMEM94, SPAST, RBM11, HECTD4, DAZAP1, PTBP3, LYSMD3, TRIP12, MDC1, PKMYT1, ATF7IP2, ATR, SASS6, KDM5B, HNRNPM, SNX1, PRKD3, DHX32, PDE3B, ASXL2, NCAPD2, SGPP1, BRAF, PCBP3, ETFDH, ASZ1, SETD5, PCM1, CEP57L1, CALCRL, DOP1A, ARHGEF11, RAB23, CEP89, SNRNP70, SP3, SSH2, PI4KB, CCDC172, CDCA8, KHDRBS1, ACVR2A, WDR48, TMEM168, ILF3, RNF126, MBD3, SRSF10, KIF14, NET1, KAT5, SENP1, MICU3, PHF21A, ATXN2L, LGALS4, LUC7L, BRD1, PPP3CB, MEAF6

Column: 41467_2026_77781_MOESM7_ESM.xlsx-Human_Macaque_Mouse_Cluster-Unnamed_2
Genes (75): LEKR1, LPXN, MFSD11, KIF3B, CATIP, MAGI2, TEX9, ADSS2, SPATA4, CFAP161, SLC16A4, DUSP15, TSNAXIP1, SAMD15, KRT10, AMN1, DLEC1, POLR2I, MPI, GRAMD1C, CEP44, TAF10, CFAP298, MFSD6L, PPFIBP2, AXDND1, RNF7, PPP1R2, EFHC1, POP4, GTPBP1, TK2, CFAP299, TXNRD1, TTC29, DYNLRB2, KCNG1, CCDC87, ANO5, ATP5IF1, DLG2, ING2, MRPL51, CEP19, IZUMO4, CCDC13, NFYA, RIBC2, SLCO3A1, KIF9, SERPINE3, DNAJB1, RANGRF, SEC22C, CLGN, PDZD9, MKRN1, SLCO5A1, PYM1, ALKBH7, SCCPDH, CETN1, ODC1, MRPL34, ODF4, CFAP36, RSPH1, PKIG, TBPL1, RUNDC1, JHY, RUVBL2, DNAL1, KCNRG, EXD1

Column: 41467_2026_77781_MOESM7_ESM.xlsx-Human_Macaque_Mouse_Cluster-Unnamed_3
Genes (132): POLE3, PAFAH1B2, DNAAF5, CLTC, DDX24, CCDC12, CTTN, QSOX2, JTB, SPOPL, TMX1, GDAP2, PAK1, EPS15, PBX3, SLC7A6, FBXO21, DNAJB11, LIMK2, ANKRD31, APLP2, RPS28, MRPL44, MRPL35, SDF2L1, MCM5, RBM4B, CHORDC1, ANKZF1, HCFC1, YTHDF2, IMP4, CCNJ, TRMT112, ZDHHC7, SEPSECS, RALGAPB, MEI1, NUP93, ZXDC, NDUFV1, CHAF1A, CYC1, NDUFAF4, ATP5MC2, FMR1NB, MACROH2A1, DYRK1A, SLC25A11, NELFA, CPSF6, GARS1, ITCH, NAXE, ITM2B, CCDC107, N4BP2, SCAP, BRD4, BRF2, NOC3L, TM9SF4, GPATCH8, CUTA, SGSM3, DCUN1D5, ORC3, DPEP3, RFWD3, CLPTM1L, EED, SNRNP48, TICRR, CCDC93, SERINC1, ADCK5, SELENOO, DCUN1D2, PDIA6, FANCA, RABL6, ICMT, EDEM2, ABI1, SLC71A2, EXOC4, RHOA, TJAP1, PSMB2, SLC11A2, SLC35B1, PTPN4, AAAS, U2AF1, FKBP2, PRMT5, EEFSEC, ZW10, TONSL, CDK13, ABHD12, SIMC1, NETO2, TFRC, HSPD1, FBXL4, PIGP, PRPF39, GNPTG, CD164, RPL3, SPICE1, UBE3D, CSNK1G3, UHRF2, MEIOB, RIPK2, PDIK1L, ACO2, KCTD3, MVB12B, TFCP2, YTHDF1, TSTD2, ARFRP1, RFC2, YIF1B, BOP1, CCNB3, SLC52A2, MESD, NMD3

Column: 41467_2026_77781_MOESM7_ESM.xlsx-Human_Macaque_Mouse_Cluster-Unnamed_4
Genes (52): EHBP1, PTDSS1, RBL2, ZFYVE28, GUCY2D, ACSL1, ITPR3, SYT7, ASNS, EMILIN2, PSMF1, COL9A1, CCDC187, DDA1, NUP160, EDRF1, HBP1, TRIP13, NUP43, SYNJ2, LSM14B, CMIP, KIF5C, NMNAT2, FRAS1, HDAC4, ZBTB4, PRKCZ, ARHGEF10L, PRSS55, CORO2B, EFCAB3, VPS37B, CLMN, IGFBP7, MAPT, ATL3, BAG1, CEP295, CSMD2, NUP214, FREM1, PLBD1, GSS, SH3RF2, XAF1, ADRA1A, PIK3R5, TM7SF3, RCC1, FBXO3, EIF4E

Column: 41467_2026_77781_MOESM7_ESM.xlsx-Human_Macaque_Mouse_Cluster-Unnamed_5
Genes (104): CDH18, MBD3L1, TNKS, PLCL1, TSC22D1, LRRC39, DKKL1, TEX26, CADPS2, IQCM, SYNPR, DIS3L2, UBN2, ADGRL3, VTCN1, CNTN4, MSI1, KSR2, ISM1, KLHL12, SLC38A1, GRM1, C2CD3, SUN3, ADGRV1, NCAM1, TBATA, CFAP61, NKX6-1, CYLC1, CATSPER3, UBE2U, SACK1E, TES, LMNB2, TTC23L, UPF3B, ATAD1, ATP6V1E2, ODF1, FRMD4A, RERG, PP2D1, SUN5, L3MBTL4, TMC5, CYLC2, MLF1, SPATA46, VASH2, PAIP2B, KCNT2, VAV3, ADAMTS12, URI1, PRR30, RFX1, CCDC30, ACRV1, ZNHIT2, SCLT1, GRM7, USH2A, CCDC182, CACNA1D, NRDC, ADAMTSL1, LIMCH1, PLPPR1, SPATA6, PGK2, SRI, CACNA2D1, DNER, TSSK4, ISG20, HIBCH, AGBL3, ARID3A, ZKSCAN1, TEKT2, DDI1, WASHC3, CPA6, KIF2B, ARHGEF3, VWA5B1, LYZL6, HYDIN, RGSL1, MBD5, PPFIA2, TEX38, ANK2, LMNTD1, MEX3C, GSG1, CTNND2, CCDC54, IQGAP2, ERICH2, ZFP36L1, PROCA1, SLC35F4

Column: 41467_2026_77781_MOESM7_ESM.xlsx-Human_Macaque_Mouse_Score-Conserved_gene_scores_across_3_species_human_monkey_mouse
Genes (530): RIBC2, RSPH1, ANKZF1, CMIP, SASS6, DNAJB1, SYT7, PPFIBP2, TMEM94, TICRR, RFX1, NDUFV1, ANKRD31, DLG2, SERPINE3, DNER, N4BP2, CATIP, CHORDC1, ASXL2, SLC71A2, MBD5, CPA6, IQCM, SLC35B1, PIGP, TSNAXIP1, ING2, FANCA, L3MBTL4, SERINC1, CFAP61, ARID3A, SLCO3A1, SPICE1, MAPT, PIK3R5, CCDC107, ATP2B1, VTCN1, LUC7L, PKMYT1, PPIL2, CCNJ, RAB23, ZFX, EDRF1, ADAM23, ARHGEF3, ATF7IP2, CAMK2D, ATP6V0A1, KCTD3, CEP44, TM7SF3, LRRC39, NMD3, TSTD2, ZDHHC7, ZKSCAN1, GRM1, CETN1, ZFP36L1, FMR1NB, NMNAT2, YTHDF1, PRKCZ, ASPM, CDH18, ICMT, EEFSEC, PRPF39, RNF126, DKKL1, ATL3, NKX6-1, WDR59, SLC16A4, MTX2, CTNND2, SGSM3, SPTB, GRM7, POP4, SCLT1, MACROH2A1, CPSF6, ZNHIT2, ABHD12, FOXO3, SRI, EXOC4, ADRA1A, GUCY2D, MEAF6, CCAR1, XRN1, AAAS, IRF3, TMX1, KCNRG, SFMBT1, EFHC1, TTC23L, ADCK5, RFC2, CALCRL, SLC25A11, IDE, TRMT112, PI4KB, RGSL1, AGBL3, PSMF1, RASA1, PREX1, ACO2, NOC3L, CATSPER3, SLC35F4, WDR48, LYZL6, SLC52A2, KIF14, SELENOO, CAMK2G, CCDC93, PRSS55, MVB12B, PAFAH1B2, HYDIN, CSNK1G3, ZFYVE28, RCC1, SDF2L1, UPF3B, EPC1, RHOA, ATG16L1, PRMT5, UBE3D, C2CD3, DAZAP1, NUP43, CCDC187, CEP19, CHD8, ACTN2, CCDC12, ANK2, FBXL4, RGS12, RPL3, CUTA, TEX26, WASHC3, SLC12A2, ITPR3, NF2, BCLAF3, TSSK4, MAN1A2, PYM1, AMMECR1L, SLCO5A1, BAG1, DCUN1D5, COL9A1, ATR, NAXE, ATXN2L, MEX3C, RUNDC1, SNX1, NET1, FKBP2, CLMN, RBM11, PTDSS1, SENP1, CCDC182, BOP1, GSS, DUSP15, PPFIA2, ETFDH, BRAF, CEP57L1, DYNLRB2, TRIP13, MRPL51, SH3RF2, CCDC87, DNAJC2, CDK13, VAV3, SP3, ATAD1, DYRK1A, DNAJB11, SPTLC2, SETD5, SLC11A2, U2AF1, ARFRP1, RANGRF, GSG1, SEPSECS, NUP214, KCNT2, ACRV1, TMC5, DPEP3, LMNTD1, SUSD1, PPARG, NELFA, GNPTG, DIS3L2, TMEM106C, PKIG, CFAP36, UHRF2, MRPL44, FREM1, AXDND1, TJAP1, KIF5C, TEKT2, HECTD4, KAT5, NLN, DNAAF5, ITGB5, ZBTB4, CFAP299, PDE3B, PLPPR1, EHBP1, RBL2, NETO2, TNPO3, CEP89, CACNA2D1, CACNA1D, LIMCH1, SGK3, BCL2L12, KSR2, PDIK1L, JHY, ODF4, RPS28, DNM2, TES, DNAL1, SPATA4, ATP5IF1, HCFC1, KCTD1, FRMD4A, ADGRV1, MEI1, YARS1, CYLC2, NCAPD2, ERICH2, CBX1, YIF1B, YTHDF3, DDX24, CD164, NUP93, GRAMD1C, RALGAPB, CIC, QSOX2, ORC3, PDZD9, ADSS2, CTTN, PAIP1, HDAC4, RAB11FIP2, SBF2, LEKR1, DDX1, CEP295, HSPD1, USP40, CFAP161, SOS1, TK2, EPS15, VASH2, IMP4, PAK1, PCBP3, DCUN1D2, NCAM1, ATP6V1E2, CLTC, FAM13A, NDUFAF4, SEC22A, FRAS1, ATP5MC2, DLEC1, RERG, CCDC13, CEP72, PITPNC1, CCNB3, GTPBP1, RUVBL2, ITCH, SRSF10, XAF1, SEC22C, SCAP, ARHGEF10L, SPATA6, APIP, KIF3B, SSH2, UBE2U, CEP63, CCDC172, CYLC1, DDI1, KDM5B, GDAP2, PCM1, SETD2, UBN2, LIMK2, RNF7, CADPS2, NIPA1, PDIA6, ADAMTS12, ARHGEF11, DCAF4, URI1, TEX9, CYC1, FGD5, LPXN, MFSD6L, CCDC54, HIBCH, MRPL35, SNRNP48, IZUMO4, ANKRD13C, SGPP1, KRT10, SUN5, COG4, MAGI2, ASZ1, EXD1, TXNRD1, PP2D1, DOP1A, CNTN4, CDCA8, SYNPR, MBD3, PABPC4, TEX38, PHF21A, IQGAP2, TFCP2, MEIOB, SIMC1, DHX32, MTUS2, PLEKHH1, PIWIL2, FBXO3, ITM2B, LYSMD3, EDEM2, RAB26, DTNA, TMEM168, G3BP1, ARFGEF2, HBP1, MKRN1, NFYA, CLPTM1L, MPI, CRBN, VPS37B, PTBP3, PSMB2, TBATA, MBD3L1, MLF1, PGK2, PBX3, MESD, ENTHD1, FBXO21, POLR2I, RFWD3, KLHL12, ZXDC, DOCK5, ABI1, CARF, CORO2B, TNKS, MFSD11, PRR30, ZW10, EIF4E, BAIAP2L1, HNRNPM, LDLRAD3, RBM4B, TBPL1, ASNS, MCM5, ACVR2A, MRPL34, USH2A, SCCPDH, MAEA, ODF1, ANO5, PLCL1, OGT, SON, PAIP2B, CUL4A, GOLGA1, RABL6, TSC22D1, PIGN, ACSL1, RIPK2, TTC29, TNPO2, LMNB2, SAMD15, TFRC, MAP4K5, UBE3B, TONSL, VWA5B1, PROCA1, PTPN4, NUP160, GPATCH8, EFCAB3, PPP3CB, PTPRF, MICU3, ISM1, SLC7A6, CSMD2, TMTC4, CHAF1A, DDA1, REPS2, LSG1, IGFBP7, WWOX, PLBD1, NEIL3, BRD1, KIF2B, SPIN1, MRPS23, PJA2, POLQ, TAF10, RGS17, EED, ADAMTSL1, LSM14B, KHDRBS1, ALKBH7, ISG20, CFAP298, SNRNP70, TRIP12, ILF3, PRKD3, MSI1, SPOPL, BRD4, KCNG1, YTHDF2, APLP2, MITF, CCDC30, JTB, ODC1, WDR62, AMN1, TM9SF4, TRRAP, RBMX2, ADCY9, EME1, MDC1, LMTK2, SUN3, CCDC88C, SPATA46, DGAT1, KIF9, SLC38A1, CLGN, SYNJ2, EMILIN2, BRF2, ABCA1, PPP1R2, POLE3, NRDC, GARS1, ADGRL3, SACK1E, LGALS4, SPAST

Column: 41467_2026_77781_MOESM7_ESM.xlsx-Human_Macaque_TreeShrew_Cluster-Identification_of_conserved_genes_in_distinct_Mfuzz_clusters_across_3_species_human_monkey_tree_shrew
Genes (131): SUSD4, CD9, SH3RF3, SMAD6, SPATS2L, ALDH7A1, MINK1, DACH2, PWWP3B, TENM1, ADAMTSL3, KAZN, MAP2K3, PRTG, EXT1, PTPRD, KLHL29, ABTB1, DOCK6, CCDC6, SLC35F1, IGF2BP2, ABCC4, BMPR1B, ACVR1, CTBP2, ZMYND8, ADCY2, ASPH, NHS, CLCN5, TIAM1, NOX4, TRPM6, MYO1E, FOXP1, COBL, BCL11B, TLN2, HOMER1, PTPRO, RHOBTB3, NFIA, ATP8A1, LAMC1, MYO1B, PLCB1, KCNB2, CD99L2, FGF13, SSBP3, CDCA7L, CLYBL, TMTC2, GAB3, MTHFD1L, TMEM164, TENM3, DCLK1, ITPR2, RORA, MORC4, XYLT1, CYFIP1, BICD1, BCORL1, PPARA, PTPRK, MTM1, CHRDL1, MARK4, KDM5D, PKD2, TRAK1, ITGA2, PRR16, FRMD4B, CTTNBP2, SYNE2, ABCB7, UCHL1, PRSS48, ADGRG6, GPKOW, SLC25A43, INSYN2A, OFD1, DPPA4, MARF1, TOX, CENPI, SLIT2, KLHL2, EPHA7, CACNB4, CHIC1, CYYR1, DHX37, MET, NLRP12, DSCAML1, EYA2, PLCB4, FGFR2, CSTF2, MSRB3, SYT1, FAT1, USP9X, BOC, SLC44A1, NCAM2, SDC2, PTPN3, OPHN1, TMEM117, LYPD6, TRABD2B, GAB1, IDH1, MLLT3, SLC9A7, GTF2IRD1, ANO6, GRAMD1A, MCTP1, KANK1, FAXC, PARVA, PRUNE2, MBNL1

Column: 41467_2026_77781_MOESM7_ESM.xlsx-Human_Macaque_TreeShrew_Cluster-Unnamed_1
Genes (125): TPGS2, RBM45, ZMYM5, OXCT1, KDM7A, GABPA, ZC3HC1, NBEA, CC2D1B, FBXO11, STXBP3, VCPIP1, RAB22A, RAB18, TANGO2, CENPL, PPP4R4, KMT2E, LRRC41, TMPRSS11F, ARMC8, NCAPG2, TAF3, CTC1, ERMARD, ECT2, SACM1L, GPR107, DGKE, CNTRL, RNF40, NUP88, NUDCD3, RPE, N4BP2L2, CYTH3, CPSF7, PPFIA1, CCNC, SEC23IP, FKTN, PATZ1, PIBF1, SH2B3, BUB1, SIRT3, CASD1, SLC25A40, VPS13B, AQP11, RNF17, EFR3A, TRIM41, RAB28, PEX3, PHF3, EXOC1, GFPT1, PCNX3, STXBP4, AZI2, FGFR1OP2, RANBP9, PIKFYVE, AGFG1, CGGBP1, GPANK1, FAM114A2, KIN, RAE1, SACS, PCMTD1, MRTFB, EXOG, DNAJC8, NHLRC2, TBP, FUT8, WDR70, ZWINT, MTMR9, STK4, NOVA1, NSUN7, OLA1, BBS9, RAD54L, ZBTB44, CSMD3, VPS4B, UBR4, CSRNP2, C2CD5, RAD51, STPG2, SLC30A6, GNL1, NISCH, CNOT10, SEC16A, KIF3A, ANGPTL1, COG1, CEP290, ZNRF2, WNK1, RFX7, RECK, DNAJC19, SLC39A10, LRCH3, XPR1, SMC4, DZIP3, EEA1, LEMD3, TGFBR1, DLG1, KLHDC1, SLC39A6, RABGAP1, CCNT2, ACTL6A, ASCC3, ARF6

Column: 41467_2026_77781_MOESM7_ESM.xlsx-Human_Macaque_TreeShrew_Cluster-Unnamed_2
Genes (80): LACTB, FAM186B, FSIP2, PTCHD3, JPT1, PHTF1, CAPNS1, CCDC110, ARHGAP23, KHDRBS3, PEX13, ARL13B, CCDC158, MRPS18A, SLC16A10, GLT8D1, MRPL22, NEK2, MXD1, REXO2, MTHFSD, PLAAT1, HHIPL2, NLRC3, LETM2, KDM3A, MGAT4D, SYCE1L, NUB1, CCT6B, DYNC2LI1, AURKA, HSPBP1, CHDH, SAMD13, FANK1, ARV1, AP4S1, LRRIQ1, CIAPIN1, NEK10, POLD4, KLHDC10, RGS3, MBTD1, PTPN21, TNRC6C, LCA5, UBL7, REEP5, FAM181A, CBX5, TESMIN, GLIPR1L1, TDRKH, ADGB, CRAT, CFAP69, THAP6, CFAP99, ARL6, PROSER3, GALC, MTMR4, SCG5, LOXL1, ADAMTS6, GDE1, SLC26A8, LRRIQ3, STARD6, CSPG5, CDCA5, CFAP77, KLB, EFCAB5, MYEF2, ABCA12, PLAAT5, RNF114

Column: 41467_2026_77781_MOESM7_ESM.xlsx-Human_Macaque_TreeShrew_Cluster-Unnamed_3
Genes (195): GRB2, DDX41, SART1, NOP58, ALAS1, USP31, PKN2, MTBP, SF3B3, SMAD4, JOSD1, RAB11FIP3, DMAP1, BLMH, DTWD1, PTBP1, GOLGA7, POFUT1, PRMT3, RXRB, NOL11, OTUD3, MAP2K4, CCNB1IP1, TRPM7, SUMO3, PARN, TIPIN, TRMT6, INTS2, IQCB1, E2F6, NIF3L1, XPC, ZMPSTE24, SCML2, SMNDC1, DNM1L, LCOR, MAP3K2, AUNIP, ITSN2, MCMBP, HSD17B10, CHSY1, FNBP1L, NFATC2IP, RRP1, ZFYVE9, PIK3CA, POLA2, MCM10, NRF1, TOPAZ1, SLBP, CNOT3, FAF1, PRPF40A, USP28, RSL1D1, PPP4R3A, NPAT, CABIN1, REPS1, TMEM41B, SND1, DHX15, HINFP, IARS1, SENP7, SLK, HIF1A, EIF2B1, SCUBE1, ACTN4, ARHGEF12, SMYD3, PPP5C, ERAL1, STRADB, TEX10, DMXL2, EIF2A, GPHN, PRKACB, CCT8, ARID3B, CIAO1, DRG2, FKBP15, PTPN23, TCERG1, PRPF6, U2SURP, BAZ1B, HTRA2, LMF2, AP1S2, TRNAU1AP, NAE1, SLC25A17, ILKAP, SMC3, CLINT1, ZBTB46, ABHD5, CERS5, PBRM1, PCED1A, LMF1, AP3M1, DENND4A, CNOT7, PHRF1, AFDN, ZCCHC7, SMIM13, BMPR2, CCDC122, GPN2, TPCN1, VPS11, LCMT1, NCKAP1, POLR3B, UMPS, TGS1, RECQL4, TRAF2, ULK1, LONP1, HTT, INPP4A, WDR76, NSD1, TRABD, UBE3C, HEATR1, DCBLD2, ARHGAP1, SMARCA4, FBRSL1, FARSB, FANCL, ACSS2, TRMU, HNRNPR, VCL, PALB2, POLR1C, SLMAP, RRM2B, PPP6R3, DNAJC1, NR2C2, MAPK1, TXNL1, CD2AP, PANK3, TACC1, CHTF18, PPAT, ADAM10, FAM168A, GNB1, FBXW2, FBXO47, SUGP1, TAF11, M1AP, GINS2, GLMN, SCAI, RAD18, PPP2R2A, DROSHA, RFC3, TBC1D2B, PRMT7, RAPGEF1, NELFCD, MRPS27, GCFC2, GLCE, RBM28, COMMD9, LRP6, RNF216, RCC2, GPAT2, PHF23, IDH3B, MPHOSPH10, RBFOX2, NAA16

Column: 41467_2026_77781_MOESM7_ESM.xlsx-Human_Macaque_TreeShrew_Cluster-Unnamed_4
Genes (76): PHC2, ANO1, DCDC2C, FAM241B, IQSEC2, TTC22, DHX36, FBXO33, TPGS1, FBXO7, CALCOCO2, SGF29, UBE2J1, CAPZA3, ETNK2, PAQR3, ZMIZ2, XPNPEP3, SVOP, UBAP2L, UBXN4, ANKEF1, SERPINA5, E2F4, FAH, LRRIQ4, XBP1, PDXDC1, ACOT13, PEMT, TTYH1, CALCOCO1, COL1A2, PSD, PCF11, TBC1D22A, CSNK1D, FRAT2, DYNLL2, ELL, PFN3, BAP1, PRDX6, CCNY, ARHGEF39, CAND2, EIF2B4, NFKBIB, CCDC116, PTP4A1, NUMA1, MYH9, AFF4, MARCKSL1, OSER1, OSBPL9, MOCS3, CLK3, MPZ, PITPNM3, TNC, NOTCH4, MORN3, IVNS1ABP, HOOK1, FAM219A, CLPX, MKRN2, NECAB1, RECQL5, CLSTN2, BRD2, ARHGAP22, VSTM4, BAG5, PISD
